Paper: PMC7905105
Source: Rummagene, which extracts columns of genes from supplementary tables. Genes are given as human symbols even where the study used another organism, and not in the table's order.

Column: Table_1.DOCX-0-Primer
Caption: and 60°C for 30 s. The sequences of primers were used as shown in **Supplementary Table 1**  Click here for additional data file
Genes (23): CDC42EP3 GAPDH GDAP1 PIK3CB TGFB2 CDKN1A EZR CD44 FGFR2 FAM111B RDM1 G3BP1 CCNA1 BCL2 STC1 MAP2K6 IGFBP6 ATF3 HIPK2 CASP1 TP53I3 POLE2 NFKBIA
